Paper: PMC11900140
Gene lists read by software from the paper's tables and supplementary files (Rummagene). Names were converted to human gene symbols, whatever the organism studied; row order is not kept.

Column: 12912_2025_Article_2858.nxml-Table_1-No
Genes (15): PSMD1 RPS13 RPS15 RPS16 RPS17 RPS18 RPS19 RPS20 RPS21 RPS23 RPS24 RPS25 RPS26 RPS27 RPS5
